Paper: PMC10853543
Gene lists read by software from the paper's tables and supplementary files (Rummagene). Names were converted to human gene symbols, whatever the organism studied; row order is not kept.

Column: 41420_2024_Article_1834.nxml-Table_1-Subfamily
Genes (11): SOX17 SOX10 SOX18 SOX11 SOX6 SOX9 SOX21 SOX3 SOX2 SOX12 SOX13
